Gene lists read by software from the paper's tables and supplementary files (Rummagene). Names were converted to human gene symbols, whatever the organism studied; row order is not kept.

Genes (1657): MAN2A1, PGM5, PBX3, CABLES1, GPR12, RPL5, MYLK4, GLRA2, RAVER2, UQCR10, COX7B, RELL1, COG4, ADCY6, PTGDS, DIRAS3, MCF2, DGKA, ANKRD17, ARMCX3, SLC4A8, SMURF1, CEP192, DCTN5, SPCS3, GRIN2A, NFE2L3, PAFAH2, ACVR1B, LRRN4CL, MSRA, KLHL35, AKR1C1, ADAM19, L3MBTL3, RASGEF1B, CENPI, SPCS2, APC, ULBP1, RPL14, SIAH2, EDEM1, PPP1R8, KIF14, ZIC1, KLHDC4, NFASC, SLC22A4, PTPN13, IPO7, NUDT2, MAN1A2, PSPH, EMILIN3, OGT, COX6A1, ZNF34, COMMD4, COA3, REPS2, CNR1, PPIA, ADORA1, HSPA9, STMN4, STOX1, FBXO25, ADRA1A, LIN28A, FAM204A, NIPAL3, USP3, CYRIA, UBQLN2, MADD, VLDLR, UGP2, NEFL, RPS25, RBFOX1, NISCH, RNASEH2B, ANKH, STXBP1, GREB1, DCAF7, GNG2, SMAD9, PMS2, KCNJ16, SULT4A1, REXO2, TRMT9B, DNM3, ZNF395, POLR2A, MSL1, GPRASP2, TRIM66, SDF2L1, FSTL4, DDIT4, CLPTM1L, CHST2, FABP5, PDXK, RTL5, SALL2, DZIP3, DIP2B, VWA3A, RPLP0, LCOR, MUC1, ESRRG, NAP1L2, PDE2A, SNAP91, INA, NEDD4, MCF2L, CPEB2, LIF, ROBO1, SOX21, CYB561A3, ATL1, CPM, AKAP1, COX7C, GREB1L, DIO3, CIAPIN1, P4HA2, GUCY1A2, DCTPP1, JRKL, CHPT1, PXDC1, HKDC1, AKAP6, ANK2, MFAP3L, WRN, ARPC2, PRRC2C, IL13RA2, MAP1B, SLC8B1, PPIL1, ACSL4, SOX5, TAS2R4, UBE2O, CEP70, COXFA4, TMEM163, B3GALT5, RLIM, ISL2, CLASP1, SLIT3, TPST1, PCK2, ECM2, CDC42, GNAI1, RNASET2, FAM107A, EPS15, PRICKLE2, PGM3, GPLD1, CAPN5, HDAC1, MNX1, NCOA7, TTLL11, TMEM200A, GNPDA1, HADHA, PGM1, ATP5F1B, POU4F2, USH2A, STX1A, CBS, CXXC4, YARS1, SURF4, NHSL2, DYNC1H1, EXOC4, MORC4, CRABP2, NRP1, TNC, ACTR1A, NEUROD1, MAP3K4, LARS1, RSAD1, TMED2, ADRA2A, MYO5A, C20orf96, E2F1, ACTR2, CDK2AP2, ACHE, MID2, DAB2, SHISA6, NRXN3, DECR2, PKD2, COL7A1, UNC79, RAD23B, CREB3L1, SHMT2, SMAP2, C14orf119, SLC15A2, SH3GL3, HM13, ARHGAP23, ZNF462, MFAP4, RTF1, ICOSLG, XPR1, ELFN2, CHMP4B, MAGED1, PCDHB8, SRD5A3, MICU1, ZNF609, ATP1B2, PRKCB, USP1, PDE4C, FHL2, DEPP1, RPN1, ZNF33B, SIRT3, FRY, DYM, GLRA3, ATP5PF, KLC1, VGLL3, ZCCHC7, BLTP3A, DDX24, SRGAP2, NADK2, MTHFD2, HDAC9, PRR18, ACAP3, DNAJB9, ARID3A, DHX9, ADGRA3, KLF8, NBR1, ZKSCAN1, VPS51, PLPP5, NBEAL2, UBE2R2, DECR1, DNAH11, STARD7, PTGER2, SETX, GPR179, XKR4, ONECUT2, GABPB1, ARPP21, RPS7, PNPO, RGS7BP, HYOU1, FCRLB, ATP6V1H, TMPRSS7, EEF1A1, PLGLB1, SPHKAP, ANKFY1, GAS7, LAPTM4B, EFNA1, GFAP, ERO1A, MAP1A, DERL3, ZRANB3, TPP2, RPS6, MBNL3, FAM13A, FADS1, B4GALT5, PCYOX1, ABCD4, TCTA, BAZ2A, THEM4, CSRNP1, ASS1, CFAP126, TMEM243, MAPT, TMEM47, ISOC2, HK2, CREB3L2, VPS53, CORO1C, H2AJ, PCYOX1L, SERPINE2, PHACTR1, RTP1, SLC24A3, EIF4B, PAG1, DLC1, AKR1B1, ZNF467, ASIC4, KANK1, CRTAC1, EDARADD, TTN, SFXN3, NR3C2, DYNC1I2, S100B, GOLM1, ZRANB1, MYO1D, CABP1, C11orf87, TDG, UBE2H, GRK5, C1QL4, DISP3, SSTR2, PCDH11Y, NNMT, FAT1, NDUFB6, BDNF, NDUFA6, NPM1, BCORL1, LYZ, NEK2, GLYR1, RPSA2, CASP6, HSP90B1, PRKCG, NRBP2, KDM5B, RHOQ, KCTD16, KIF5C, EI24, RAB31, B3GAT2, ST8SIA3, HACL1, SLC35B1, SRP14, CNN2, ALDH7A1, ASXL3, CCNB1IP1, SPAG17, CA2, MXI1, FAM131B, CFAP90, NAV1, VWA5A, HMGB2, OTUB2, PHGDH, BCAT1, LHX4, UTP3, TRIM2, FTO, IPO9, NTM, ATP6V1A, SNTB1, COL15A1, MOV10L1, SNX9, NKIRAS1, TNKS, PRKN, VASP, LSM11, CRIM1, APBB2, LPP, SLC7A2, LRRC37B, ABCA6, VAT1, ATP6V1G1, GABRG3, CACNG5, PRRG3, POLR3A, TFPI2, RIT2, RABL6, CACNA1D, JUNB, MYO7A, JPT1, PSPC1, SLC25A4, ADD2, CXXC5, IRGQ, EPPK1, ATF5, CGN, GRM7, FBL, GCNT1, CRYBG3, NHSL3, BCL11A, DKC1, PMP2, SAMD3, CALM1, ADD1, ARPC3, BTBD8, RAI14, LARP1, SEMA4G, CHD4, KCTD10, SEC63, MAP6, STEAP3, DYNLL2, FICD, ADIPOR2, IFIT1, GYPC, NUDT4, SLC7A1, RNF19A, R3HDM2, PDZD7, PKP2, FAM222B, LRG1, EFTUD2, HPCAL4, COL2A1, KIF4B, LYN, CHTF8, ABCD1, PIK3R3, NEMP2, YWHAG, TUBB2A, LIG4, RGL1, VASH1, SPTAN1, EIF3H, GAD1, GSPT2, VMP1, TNS1, CSTF2T, SLC3A2, MDN1, NEBL, CLIC4, CTNNA2, MAGEE1, PSAT1, LCN9, DIPK1A, GPR137B, ENOSF1, IDS, SH3BGRL3, KCND2, NARS1, MDC1, LGI4, HARS2, KHDRBS3, FUNDC1, ULBP2, FJX1, RPP25, TMEM192, RALBP1, CFAP61, AHNAK2, GNL1, ERVK3-1, SLC39A12, AK4, IST1, LCMT1, YTHDC1, PRRT2, TXN, MIMS2, TMEM268, TP53BP1, PCDHB7, HNRNPM, DDIAS, TRIM32, SRRM3, ATP2A2, PFKP, NOP53, RPL7, CA5B, NLRP1, DCUN1D3, ENO1, CKMT1A, HDDC3, NPTN, KLHL13, XPOT, ITPKB, STT3B, ASPHD1, CACNA1I, MKX, CCDC24, ASNS, EXOSC6, PPP1R21, CCNB3, KIF27, BDH2, MYO18A, PRELID2, UAP1, RUSC1, YBX2, CUBN, STRIP2, KIF1B, NIPAL1, ZNF544, EXPH5, SETD3, RPL37, ARHGEF25, KCNG1, ATXN7L3B, SEC61A1, GNL3, MMP15, EPRS1, ATF4, FAF2, DIS3L, STMN1, WDR44, PTDSS1, IARS1, CEBPG, GALNTL6, TANC2, HK1, TPT1, DCLK1, JUN, ADCY8, ZNF576, TLCD1, CDH23, MEAK7, IK, AARS1, CLCN4, ZNF445, BEND6, PTMA, PBK, DDX1, CAPZB, CAP1, KIAA1549, C1QL3, ST8SIA1, STX3, RPS23, NAP1L3, FOS, UNC13C, GON4L, GXYLT2, TRIM52, OSTC, TRAPPC3, SLITRK5, NR3C1, ARHGEF28, RORB, BPGM, ITSN1, TGFB1, PPP2R2B, AGBL4, LONRF3, CFAP144, ERC1, IGFBP5, MYL6, CARS1, TMEM44, LGI2, SYT1, DDIT3, URI1, PRKACA, SEC14L1, FLRT2, ESRRB, BCL9, SDAD1, CARMIL1, LPAR1, ATP6V0A1, VAMP1, UNC5B, TSR2, ZMYM3, THRAP3, TNIP1, EIF1, SRPK2, CIT, CRHR1, RIMS3, CTDSP1, SPP1, JAK1, PANK1, ZFP36, GFOD2, ESPN, YWHAH, MYORG, TMEM39A, ATP8B2, DESI2, NEUROD2, SF3B3, HERC1, SGPL1, CLP1, ESYT1, MAP1LC3B, ACTB, PCDH10, KIRREL1, UBL5, APLP2, TIMMDC1, SUCO, OGA, TARS1, RPRM, MET, RAPGEF3, MCC, WIPI1, PRKCSH, PKP4, ST6GAL2, KMT5A, PLEKHB2, POLR3GL, GOLGA8A, TUBB, MAPRE3, NPR3, PKD2L1, NFATC3, DNAH2, ENC1, SCRG1, LZTFL1, YWHAQ, TSEN15, ACTN1, TLN2, FCHSD1, NGFR, KCTD15, ADAM28, MYO16, EIF3E, LGALS8, KITLG, TNFAIP3, LOX, CFAP418, DSCAML1, TMED8, CD59, KDM1A, SIAE, TMEM41B, DNAH10, TCEA1, FBXO2, GTF2B, AKAP13, HAX1, SCD, ARHGAP11B, RPL4, PEBP1, TUBA1B, NFKB1, CARD9, SEMA3E, ANK3, CA11, AKNA, ATP5IF1, DDR2, TUFT1, COX6C, BCCIP, SELENOS, FBLIM1, HSPA5, FOXN3, SLC12A5, CACNA1A, TMED10, XRCC5, DOCK10, ACOT13, L1CAM, RMND5A, SRRM4, EIF2S3, TBL2, PCYT1B, MEGF8, TXNDC12, RPL22, SRRM2, HLF, STK17B, SLC38A2, AMOT, KDELR2, COPS4, MTFR1, SON, ZFP69B, RHOB, TPM3, FAM168A, BACE2, DERL2, KIF5A, PLEKHA6, ADAMTS19, RAB6B, RBBP8, DPYD, RAB3B, RAB6A, FOSL1, FYRD1, BNIP3L, ZDHHC3, WDTC1, SAFB, HTATSF1, AOAH, CANX, CADM1, DYNLL1, CCDC51, SLC25A26, TUBE1, TMEM59L, VGF, SEC24D, OSBPL1A, ADCYAP1, SLC27A2, ENPP3, NSUN7, TRIB3, PYCR1, GRPEL2, MYBPC1, DPYSL3, CHD8, RPS3A, TUBB4A, PRKAG1, OAZ2, DNAJC10, POMK, KIAA1549L, GABRR1, INTS9, SVIP, BBS4, NIPAL4, GADD45B, ABL2, SH2D3C, SPRING1, USP16, PDCD4, RIMKLB, OGDHL, BAZ1B, RUFY3, UBE2N, DLG3, THG1L, DUSP8, PGGHG, SELENOK, HNRNPH2, EXTL3, SLC25A13, ARL15, AKNAD1, DDX5, GTF2H5, H3-3A, MAPRE1, IMPDH2, HAS2, MAML3, SLC9A6, TSPAN13, STAU2, CLCN3, HES2, DCX, IGBP1, LRRN2, PRKCE, SERP1, STT3A, PRR14L, ATP5MF, TBC1D30, TXNDC11, SAMD5, SHC3, GBF1, YWHAE, FBXO21, HELZ2, HERPUD1, HUWE1, SOX1, UGGT1, MMRN2, SOX6, CYBRD1, DOCK9, THSD4, LIMK2, ERP44, FAM227A, SLC44A2, GABARAPL2, CBLB, APOLD1, NALF1, KLF10, EIF3L, CALN1, NDRG2, CKS1B, CRK, CCDC184, TNFAIP1, GDPD5, MLLT11, C1QTNF3, RPL7L1, YKT6, G3BP2, EML4, CSRNP2, TTLL12, ZMYND8, NPL, CACNA2D3, TRPM4, RNF175, CEBPB, PEX13, GNPTAB, MAPK11, EIF4EBP1, LPCAT4, CTTNBP2NL, PTPN21, FAM194C, RIPK4, GLDN, PLOD2, MGAT5, LAMA2, C3orf52, PSMD2, NGB, CIMAP3, NDUFS2, PPIB, SLC17A6, MT-ND2, CUX2, HSPA12A, TRAFD1, SIGLEC1, ONECUT1, MARCKSL1, NTAN1, RABGAP1, CCNA2, EME2, GALNT10, IQCN, EHD3, EEF1D, SYT6, EGLN1, SH3KBP1, SOCS1, SNX25, BTN3A1, PAQR5, STC2, CRACD, ODAD3, GTF2IRD2, RPL30, C5, NFE2L2, SERPINI1, POU6F1, EIF2A, JUP, CNTN1, CIPC, WDR86, RPS12, ANTXR1, NPAS3, TMTC2, GTF2E1, MECP2, CHRNB1, B3GLCT, THRB, ATP2B4, CPE, DCAF5, PCDHAC1, EIF3F, PNMA2, PDIA3, KRABD2, NCOA2, NRG1, NEK6, LIMA1, BAHD1, ERAP1, FUS, LAMA1, IP6K2, EXOSC10, OPCML, SUSD1, RCBTB2, PDIA6, LPIN2, CDKL1, LIN7A, MRPL34, NRSN1, C6orf118, P4HA1, PLA2G3, MTMR3, TMEM86A, LRRC2, KPNB1, NIPAL2, PTPN1, ATP6V1B2, MTSS1, ANP32A, EPB41L4A, DUSP1, ANO4, BAG5, PXDN, FARP1, ERO1B, CDC42BPA, RTKN2, BNIP3, NCBP3, PSMB2, TUBB2B, NPC2, AKR1C2, SCRN1, C2CD4C, SYVN1, CNNM1, LRRN4, SF3B1, COLGALT2, CALM3, CNTNAP3B, SUPT16H, ALDH1L2, NOP10, TNIK, ACTA2, VEGFA, TPBG, ARPC5, PARP1, MCUR1, CRELD2, EIF2S2, SLC7A3, ZNF232, EBF2, SH3BP5, SGSM3, CDH18, SMARCC2, SIK3, BEX3, HSDL1, UBA1, GSK3B, EXOSC8, MYH10, ZCCHC17, RNF103, TSPYL1, PCDH1, CERS6, VCL, ENTPD4, AP2M1, DPYSL2, TSNARE1, DCLRE1C, KLHDC7B, NR2F1, TPPP, CYB5R5, FAHD2B, S1PR2, HIVEP2, LRRN1, DNAJC21, IGF2, SND1, LETM2, MYDGF, SMCO2, AK7, DNAJA1, BEX1, TECTA, ZFP36L2, SGCG, WWC2, SCUBE3, MTA2, DACT3, CCNI, LINGO1, MID1IP1, DBF4, GAP43, SLC18A1, PDK1, MAGT1, FMN1, SYP, TF, UBC, CFL1, GRM5, TXNIP, NWD2, MB21D2, FGFBP3, GPRIN2, CLIP1, CTNND1, ATP5MC1, OCRL, SECISBP2, PTPRE, SRRM1, ACTR10, PROM1, ATP6V1E1, DPY19L2, TMEM215, PLCB1, HSPA4, ACAA1, SBF2, PBX2, DCAF8, GRIN1, HEXIM1, NDRG3, NRSN2, FAM9A, ID4, FDX1, ZFYVE9, USP13, PRDX1, MANF, KNL1, FOXJ1, PABPC1, EPB41L1, ZNRF3, SYT2, PFKM, CAPRIN1, PCMT1, MAN1C1, EIF5, LRP2, CHAC1, TP53INP2, HPCA, C14orf132, DLEC1, NDUFA2, COL9A2, DDX17, ALDH5A1, CORO6, EGFL6, PARM1, HIC2, COL12A1, ZNF674, PLA2G4A, RPS27A, SERPINB6, ALDH8A1, NES, WDR25, ARPC1A, LRRC3B, KCNMB4, GSS, PBX1, ASPH, ERN1, SERPINI2, TMEM169, SHF, CFAP54, LONRF2, SLC1A4, RPS11, UBR4, CNPY4, SSH1, HNRNPK, MINDY1, VPS16, MCFD2, GSTM2, SLC6A5, SPTBN1, TAL1, MYT1, FAM234B, E2F3, LTV1, PLPP6, COPS6, NDUFS5, CAMK1D, EP300, ABCA7, TRAPPC1, NAP1L4, AIFM3, FST, NCOA3, KLHL42, PPIL6, TRIM9, COL5A2, RCAN1, TP53I3, NOP16, GABRB2, NDRG4, TTC17, CPT1A, SHISA2, PDIA4, LASP1, FANCB, SERTM1, CCNY, KISS1R, PNPLA1, DAAM1, AHCYL1, IER5L, MAPK12, HECTD4, LIN28B, CDK5, KANK4, TMEM231, ATP2B3, PALLD, PPP1R15B, MTHFD1L, EPCIP, MATR3, ENOPH1, GPR27, HIF1AN, SLC32A1, PSRC1, KPNA6, NARF, SFMBT2, NRDE2, SLC7A5, SLC1A5, XBP1, PAPSS1, KAT7, NSG1, CDKN1B, RAG1, TRPM3, TINCR, TMA7, PGPEP1, ARID1A, SSR2, NEUROG2, CEACAM19, ARHGAP17, ZNF343, RASD2, BICD2, SERPINE1, CD200, IKZF4, MAL2, TUNAR, TCAF1, MRFAP1, TMEFF2, CD44, CSNK2A1, EIF2AK3, AKAP19, FBXO32, CRELD1, SARAF, RORC, SLC33A1, NLK, NUF2, MTTP, TLR10, MLEC, LYPD6B, EID3, GAD2, NKRF, EIF4EBP2, MAFB, SLC29A1, SART3, BID, N4BP2, ZNF608, WDR1, RND2, GABRQ, MRPL3, CLIC5, ANP32B, SYN1, MPHOSPH8, ATF7IP2, BCL11B, MBOAT1, INPP5B, LRRC17, NEDD4L, DCTN1, RPS20, KCTD18, FOCAD, HSBP1, DNAJC12, PLAC8L1, AMPD3, DNAH9, ZNF281, WARS1, SEL1L, RDH10, PLEKHA7, P4HB, CBL, ARMCX2, PRIM1, CILK1, KIT, EWSR1, RPS6KA2, CAB39L, BMP8B, NPEPPS, DACH1, SEMA4D, ST3GAL6, MAP2, NAA40, NIBAN1, TMOD1, RNF180, SRRT, NXPH2, EML5, CREB5, NFS1, MAP2K5, FGD6, BTG2, ADM2, ACLY, SLC4A10, PDE1C, PARD6G, RNF152, NEFM, CNTNAP2, ANKRD13A, TGFB2, CXCL16, KMT2C, PDGFA, GPR162, IGSF5, ACADVL, RBP4, STARD4, DDAH1, SEC11C, DNHD1, CAMKK2, SYNJ1, SV2B, ATP8B3, ZNRF2, MAPRE2, SKAP2, TBC1D9, PRKX, SFRP2, PMAIP1, UGDH, USP31, TMEM50B, SSR3, ZSCAN30, TXNDC15, SSH2, RAB11A, ITPRIPL2, DNAJC25, GRB2, CDKN2C, PDGFRA, MAP3K12, KCNA3, ATP5PD, GNG3, DLG2, DGKG, SPEN, LDHD, SLC30A10, PAK3, CCT7, DRC1, HEY1, EPC1, CSRNP3, TBL1X, ZSWIM6, RIPOR2, PGM2L1, SYT11, RPL6, CDON, GPT2, DNAJB11, SKIC2, ENDOD1, KIF26A, NPC1, GPC6, RHOU, SLC35G1, PAFAH1B2, RAMACL, AXL, CRMP1, ZFYVE1, CYB5D2, RUBCN, RPL21, ARC, OR1F1, TMEM14A, RBP1, IFIT2, CHD7, DBI, PLAT, XYLB, CLTC, QPRT, KMT2E, KPNA2, SESN2, SEMA3D, POLR2B, YWHAB, KIFAP3, ANK1, PNMA6A, ACAD8, THYN1, SCN2A, TARS3, RGMB, VCAN, CCND2, ANKS1B, CSDE1, CNTNAP3, ANO1, SPATS2, CPXM2, KDM5C, UBE2Z, GART, NPAP1, CLXN, SLC38A1, TPM4, RIDA, APEX2, RIMBP2, NOL4L, SLC7A11, MFAP1, NUCB2, SYT7, CRTAP, WDR47, ERRFI1, AAGAB, NMNAT2, ATXN1, DIDO1, TAF1D, ATXN2L, SRRM5, NPPC, PRICKLE4, EGR1, NUDT16, PKHD1L1, ATP1B1, ZSWIM5, ERP29, AREL1, FOXD3, SV2A, DOCK2, SMOC1, INHBA, TSC1, CTR9, JHY, MAGEF1, PHF23, PAFAH1B1, CBX1, RPS15A, GPR158, EDNRA, RTN4, TMEM81, PSMC2, NSF, LAMB1, NELL1, DLK1, CACNA1G, ARF3, EEF2, NAPB, ALG2, THBS3, CADPS, UBE2J1, MSH4, JAKMIP2, ATP6V1G2, CA12, FAM53C, ADAMTS20, LAMA4, RYR2, ALG5, NFE2L1, SUPT5H, KLHL9, ZBTB37, LAMTOR4, CKAP2L, TOMM40L, TMTC1, CEP112, TERF2IP, H2AC12, SAP30, TMSB4X, TMEM18, SH3PXD2A, YTHDF2, NFYA, RGS7, SLC6A9, RPL23, AFF2, DNAJC6, RPL10, DNAJC3, PDLIM7, AFAP1L2, FKBP2, KCNB2, SNCG, PCBP2, KMT2A, SYNRG, SUOX, UBE2G1, NSMAF, CALR, RPS27, ZFHX4, ARL1, CDV3, RCN1, RYK, GRAMD1C, SAMHD1, UBAP2L, GNG11, JDP2, DMGDH, TMED5, SEPHS1, HSPB8, HDAC5, PACRG, STAT3, TUBA1A, RAB39B, CACNG2, RIMS1, RSL24D1, SLC39A14, IGFN1, PAK5, CIBAR2, PSMD1, DNAJC22, TRAM1, LGSN, KIAA0513, FAM124A, CNP, RPSA, MASP1, PNP, SVEP1, TOX4
Column: NIHMS1537448-supplement-SI_dataset_1.xlsx-Additive_Model-FDR10-Gene_name
Caption: conducted RNA-seq of 21-day NGN2-excitatory neurons with SNAP91 and TSNARE1 CRISPRa/i (Supplementary Fig. 3A–D, **Supplementary Dataset 1**)

Genes (1890): LRRC47, HERC4, FHL2, MKI67, SH3BP5, WWC1, DNAJC1, ACER2, LRP6, ADCY7, ZFYVE9, ESCO2, PDIA6, KCTD9, PAPLN, CTTNBP2NL, IGF2BP3, RPP25, DTX3, HIRIP3, SALL4, XPNPEP3, NF1, KCNA3, IL11, ETS1, EVA1A, TBC1D17, LPCAT2, TBL1X, ELK3, ZSCAN30, COPS3, GRM5, WDHD1, NES, PHGDH, API5, ADGRG6, CEBPG, RTN1, PAX6, ELOB, ZNF100, CYB561, SCML4, CRISPLD1, LGR5, MIA3, EGF, IL6ST, CEACAM19, NSG2, GAB1, KIF4A, RIMKLA, UBE2J1, HMX1, MAFG, CAMK1D, PHC1, ITCH, SPX, NEXMIF, RAB6D, SLFN12, DDX56, PLCL2, CHD7, IGFBP3, NCOA5, PCSK1N, RAB29, FDFT1, DIS3L, BTBD6, PLXND1, PRKCB, GOLIM4, ADAM17, FANCI, RNF112, LPCAT4, ADRA1A, SHISA7, TTF2, PIEZO2, HUNK, CPT1A, GOT1, KANK4, ZMAT3, SLC44A1, GPSM2, USF1, MAP2K7, MAML2, PLCG2, ENAH, RDX, PLCZ1, SYN3, B3GALT4, PRTG, NNMT, CKAP2L, NUDT4, SFMBT2, PRKCZ, ATF4, SMIM12, LRIG3, KCNB1, MRPS2, SSBP3, OPTN, INSYN1, LAMC1, DDR2, ENO2, RPS12, CTNND1, TBC1D25, IQSEC3, BUD31, LIF, BRD3, POLD2, TMEM121, ZNF789, MALT1, ZNF69, MAGEE1, SPRED1, OCA2, TBC1D30, EPHA4, NRP1, NUDT7, FAM184A, ENPP2, CEPT1, UBL3, LRCH3, SYNJ2, TMA16, NCR3LG1, MPP2, ERI3, AAGAB, SLC4A4, ZNF324B, RADIL, SCMH1, PRDM12, DACT1, PTX3, OLFML2A, MACO1, ZNF561, AMER1, PBK, PHF1, ZBTB38, CCN2, LMCD1, SGO1, VMP1, SMC4, NKAIN1, GOLM1, CLVS1, ARHGEF6, PLS3, SAMD14, TMEM183A, TRANK1, RGL1, TFAP2B, GPRIN2, EEFSEC, CAMK2N2, MOB1B, FGF17, CDK5R1, DPY19L1, CNTN2, ADAP1, ZNF555, SIK2, SIAH2, RP2, CDCA2, RAP1GAP, UBE2M, CGNL1, LRRC8E, NT5M, DNAJC4, HIF1AN, CCDC120, YJU2, FAF1, AKNA, ETS2, MYT1L, REEP3, STX16, E2F3, ANLN, HMGCR, SNX5, PRL, NEK2, DICER1, USP31, PROM1, EGR2, HMMR, UBE2L3, PPP1R3B, FOXP2, H2AC25, CDYL, FOXO3B, PANK1, SLC30A10, ARHGAP11A, TRIM68, GEM, WARS1, EXOSC6, KIF2C, PIK3C2B, ABHD3, SRPRB, PTCHD4, MTFR2, DLGAP5, TGFBR1, COL5A2, PTPN12, ITPKB, HAT1, CFAP44, FITM2, TMEM63A, IQGAP1, GRSF1, RAB3IL1, GNG4, INPP5D, THBS1, CALD1, SYN2, NUCB2, CROT, ASCC3, DPM2, TMEM74B, GARS1, CMTM6, EEF2, COG8, SLC7A5, KANK3, RFTN1, PRXL2B, SENP3, UBE2QL1, VPS51, SPTB, TAGLN, AMER3, BLCAP, CHAC1, GLRA2, CBS, BMP6, EEF1B2, COL1A1, VPS37D, BUB1, PPIB, TDRP, BIRC5, RMND5A, EGR3, PRRG3, RNF220, RIPOR2, CEP112, ALDH2, XAB2, STMN4, RAI14, TTLL3, EIF4EBP1, FMN1, SMG7, CASP2, KNTC1, ZFP36L2, LRP4, IGSF11, ARMH4, CDH2, CEP162, ZNF512B, TMEM18, BSDC1, MYOF, WDR1, HCN2, SPARC, MOXD1, PITRM1, SAMD10, CENPF, ZNF217, GAS2L3, IMP4, PPP1R16B, SNPH, MOB1A, AFF2, FNDC3B, MCM10, RNF185, MAZ, MAPK1IP1L, ZCCHC2, TRIB3, LIFR, RUSF1, IGFALS, SPP1, C14orf93, COL26A1, NEUROD4, FUT8, NEUROG1, TRIAP1, MIPOL1, CAMK2B, HHAT, SGF29, SOX4, TRIM56, FAM3A, EDA2R, MATCAP1, ERI1, MTMR8, ADRA1D, GINS2, C3orf52, CHRNA5, KIAA1958, GRAMD1A, BCL6, PHF24, ANO2, VASH2, UBE2G1, FAIM2, FZD5, RELN, ARHGAP35, DDX19B, NAV3, KCNJ3, ATAD2, TMEM158, DOCK3, PARP6, SINHCAF, MTHFD1L, CCND1, FBXO41, RPS6KA2, CP, SPOCD1, APOLD1, F11R, ARHGDIG, RAB33A, NSFL1C, NFYC, LDB3, NR4A3, ARHGDIA, MTMR10, UVRAG, MTURN, PSMA2, BCHE, DNAI1, CDK6, LGALS4, PRICKLE1, SMARCD3, SLC1A4, CARMIL3, RBFOX3, ARL6IP6, SOBP, PQBP1, ITGA7, PCDH9, EPHA3, CDKN1A, CCDC81, PRKDC, SPATA13, ZNF467, DRP2, M6PR, FHIP1A, FAM161B, TERF2, MORN4, OSMR, MOB3B, CNNM1, CABLES2, AGO1, GLUL, TMEM11, ZNF551, CREB3, ADCY1, THG1L, TMEM132E, MXRA5, MYCBP, ARMCX6, CTDNEP1, SOX6, EXO1, IGF1R, CDKN3, SYDE2, RNASEH1, GABRG3, RPL36A, EPHA10, CACNA1I, YARS1, TACC3, NDUFB1, KIF15, TRDMT1, LGI3, ANO6, HECW1, KCTD7, GBA2, LRP11, SLC38A1, CHODL, ELF4, PTPRE, MTSS1, OGT, NOTCH2, HADHB, GJD2, BEND5, CPM, DCTN5, APAF1, TIGAR, GAP43, SESN2, SLC35B1, GFY, MARCHF9, CENPI, PGCKA1, SQLE, SAMD4A, GPR27, ETV6, GLI3, OTUD7A, CENPA, RIMS4, COL11A1, INPP1, JDP2, RTL6, ACSF2, CDC20, ITGA6, KCNC4, GPR161, MYG1, TMEM130, DEPTOR, ABCC9, GTPBP1, MIS18BP1, CDKN2AIP, PPIL1, RAB39B, HDAC1, NOCT, LHFPL4, SATL1, RAB6B, LIN28A, SLC27A2, PTPRQ, ANXA2R, ARFIP1, FANCD2, BMP7, LRRC2, ATP2B3, IL1RAP, ZNF428, MND1, FAM227B, CDK2, CABLES1, NPEPPS, KDM4A, SLC24A3, LRFN4, PLD6, CADM3, TICRR, MAPK3, DTL, PRDX5, RNF130, FOLH1, SLC6A17, PITHD1, IL13RA1, IQSEC2, MTMR12, UACA, ACTA2, GLIPR1, ANKRD44, DIAPH3, SIRT3, CABP1, CNN3, HPCAL4, TRIM22, SLC1A1, CDC42EP4, SLC12A8, TNS1, ZBTB16, RNF213, MRAS, NACC2, RPL21, PCGF5, SSU72, ZDHHC22, ENTREP2, PODXL, EHD4, CENPK, TPBGL, LARP1, EOLA1, ZKSCAN1, CKAP2, SPINT2, TIMMDC1, CPD, PACS1, RGS7BP, MCM3, NUAK1, HAUS6, LRWD1, BCL7A, SDC2, STAT3, RHEBL1, RPL14, C3orf80, NPTXR, SH3KBP1, RAD51B, REM2, JAZF1, HK1, ELF1, PROKR1, CELF5, NRG2, NUP43, ZNF641, FAM220A, GRK3, ITGA4, ZDHHC9, LAMB3, PEX11G, KIAA0408, GNL1, PREX2, RBP4, SYT2, CBX6, PAFAH1B3, FAM149A, E2F7, NEUROD2, DLX2, IER3, PPP1R13B, CALR, P3H2, ZNF365, PDXK, THEM6, SLC18A1, H4C3, SMC2, ASPM, TF, R3HDM2, AP3S2, GALNT16, AP3M2, NPY5R, ROR2, PCDH15, CEMIP2, MAPK7, ZBTB5, H2AZ2, SLC30A1, DHX35, ENTPD6, EXT1, C1GALT1, PRIM2, OPRL1, NIN, FRAS1, WIPF3, SPIN3, PPP1R3E, YPEL3, ZNF850, DPYSL3, RSU1, EYA3, LRRTM1, SUMF1, GABBR2, TRIM47, EVL, MAPK8IP2, RPLP2, POC1B, ZNF622, LRRCC1, NFE2L1, FAM174B, S1PR3, ALKAL2, POLQ, UNC79, BUB1B, CEP135, PDLIM5, APTX, CHRM3, TRMT1, UCK1, AASS, SOX12, HAX1, NUP98, NKTR, ANK2, NUDT10, GPC4, MAP3K15, CBL, BLTP3A, ARHGEF26, APOBEC3B, OCSTAMP, DMRT2, GUCY1A1, RAP1GAP2, NR6A1, STAG3, PRR11, KNL1, GJA1, NFYA, SACK1D, CDC73, YAP1, NTN4, TPM4, RPS11, RPL10, HNRNPA2B1, ZNF362, ASF1B, ATP1A3, RAB31, APBB2, FECH, PAFAH1B2, GIT1, STRN3, PRR13, SHROOM4, SVOP, ANKS1A, CLCN3, PDCL, ACTC1, CHRDL1, GNPDA1, ANXA5, GNA11, SEL1L, NCAM1, ANXA2, HELB, ATP13A3, CSF1, MCUR1, FAM111A, TOP2A, FLNA, CLN5, STK11IP, SEC11C, WWTR1, SCN4B, ANO4, PARP4, TMSB4X, PGRMC1, GSN, SNX30, SPICE1, ETAA1, NEK9, CBR4, B2M, SALL1, CA2, ASNS, FYCO1, PLPP5, SVEP1, POLR1E, EIF6, IGF2BP1, FILIP1L, WEE1, DCAF8, SCP2, DLX1, USP5, LHFPL6, NCAPG, HOXA7, KCNK2, TRO, INSIG1, NUF2, FBN2, FOS, PAX8, MAPT, ADCK2, UBE2V1, SP2, C1QTNF4, DDIAS, HEG1, MAL2, MEF2D, GPR85, VPS28, BORA, AKAP13, FSTL4, PSMC4, SEZ6L, KIAA1191, ERCC6L, PEX19, SERPINH1, ATP2B4, EMP1, GID4, TRIB2, ARRB1, TPST2, ABLIM3, COL2A1, ALDH7A1, RTTN, TRIM66, SARS1, PIP4P1, EDF1, ITGB1, EGR1, RNF19A, TOE1, DPYD, ANKRD1, CDHR2, CENPU, KIAA0930, SLCO4C1, KIF18B, PCYT2, LRRFIP1, KPNA1, SBNO1, CTIF, ADGRA2, MYH9, DPH6, TULP4, TWSG1, ETFRF1, SPOPL, ZBTB12, PTCH2, FICD, NUAK2, ARSJ, BEST1, ORC6, DPY19L3, IL34, PPM1H, CILK1, GAREM1, KAT5, HELLS, SPRYD3, EPRS1, KMT2C, MCM6, ACD, CENPQ, LAPTM4B, RAB11FIP4, ASS1, TMPRSS7, SLC2A3, MYBL1, SYN1, TPM3, TMEM229B, OTUD5, CFAP53, PRX, ELL2, A2M, MRPS6, TIMM13, ERBB4, MYO6, CHGA, ALDH1L2, TESK1, CREG2, PHLDB2, STRN4, EVI5, TSR3, DERL1, NT5DC3, MDM2, PPP2R2B, DBNDD1, HSF4, MTCL1, SLC7A11, CDC25C, JPH2, GASK1B, ZRANB1, C11orf24, PARVG, RNF150, ATP9A, CACNB1, TMEM178B, TMSB10, ZCCHC18, PLEKHG4B, NPIPB2, AP4M1, ARL3, ZMIZ1, C4orf33, ATP6V0C, KBTBD11, SH3GL3, PMAIP1, GRIN2A, ATP6V0B, CCNA2, NEMP1, ULBP1, F2RL1, SHC3, CDC14A, FRY, TMX1, LATS2, CHST1, ASTN1, PDK4, SATB1, ATXN2L, CALU, RAD51AP1, REXO2, PTGR3, SEC14L1, ETV5, G3BP1, FNDC4, BSN, FAS, NEDD9, TAFA5, FAM167A, PREB, LCN9, GPR137, TMEM266, LRRC75A, JPH4, PRSS23, PMP22, SOX3, NR2C2, GINS4, JAM2, TBL2, RHOA, LGALS3, PRKAR1B, PEAK1, PALLD, PIGZ, RASD1, TBC1D32, ROCK2, SPRN, CMIP, CDKN1B, SNCB, PPP2R1B, CDK1, B3GNT4, RACGAP1, SMAD5, HRK, EPHA2, WNT3, ADAM9, PFKP, ACSL1, DLGAP1, MFAP3L, SEZ6, WDR37, DOK4, NET1, TLX3, DDX39B, TRPM3, DIO3, TRIM46, SIPA1L1, FBXL16, OS9, FLVCR2, TCIM, SHMT2, DUSP6, TMEM164, SFXN2, EPB41L1, ARMCX1, BMP8B, RPA1, RAC3, RUNX1, RIMS3, SLC35E1, CEBPB, ANKH, ADAM10, MVD, TRIP12, MYLK, CDK12, UBE2C, MFN2, PDZD2, PSPH, DISC1, ECE2, HMGB2, KCNK3, CIRBP, NAP1L3, CREB3L1, UBXN2B, HIGD1A, ANXA1, DUSP26, DRAM1, PELI2, PNMA3, RHBDF2, IKBIP, SPATA1, CDS1, PABPC1L, MELK, EIF3F, SLC26A11, FLYWCH2, UCP2, DEPDC1B, TCEAL2, HOPX, SKAP2, TMEM63C, SLC25A1, DNAJB9, ECT2, GOLGA7B, PDGFA, TCF12, NXPH3, NUFIP2, CENPH, NUBP1, SLC4A10, FTH1, PPP3CC, FIS1, SPATC1L, LTA4H, FIZ1, MEA1, LCOR, ACSBG1, SLC15A3, CDCA7L, HERPUD1, BOD1, POLR2I, LPP, PTPRR, UBE2Q1, SYNE1, MIB1, TMEM179, ZFAND6, PDGFC, SDHAF1, CKS2, CIT, CALM1, CTNNBIP1, GSK3A, ADIPOR1, WWC2, ARMC12, CASP9, TUBB8B, IARS1, MSI2, JMJD6, STARD13, CAMTA1, TTK, HACD3, GDAP1L1, MED17, UNC119, EPC1, PNMA6A, MID1IP1, LIMA1, SYNJ2BP, SNTB2, MAN2A2, ANKUB1, GFOD1, FANCM, SHCBP1, NOP56, C20orf96, CDCP1, NLE1, APBA1, CCDC60, PRC1, CEP128, LUM, KIF14, RAPGEF1, AKR1C2, TIMM44, MTF2, PPM1E, CLDN1, WDR83, CCDC150, RPS6KA4, GRPEL2, CCNI, GDF15, ZFP69, PRNP, WSB2, GADD45B, ZC3H7B, DOCK1, PNMA5, ARHGEF37, NEXN, TBKBP1, ANKLE1, PHACTR3, TENT5A, FRG1, KIF20B, NEK1, UXT, MYH10, ENG, CXXC5, QKI, POU6F1, PHF2, PPM1D, CD248, GORASP2, ALPK2, FSTL1, NDC80, SLC1A5, FADS1, SEC61B, FKBP2, INKA2, GADD45A, ZNF81, ARHGAP19, ZNF446, DPYSL2, KLF11, PRKCE, EXOSC8, SORT1, TENM2, ADM2, PUM3, MAN1C1, BOC, RPS23, DHFR, PPP2R2C, HSPA9, KIF23, LDAF1, SLC9B2, YES1, ACER3, SEPTIN11, NHSL1, PPIL6, FREM2, PCBD1, HOXA5, CCNE2, STON1, HERC5, TBC1D4, SLC25A21, TSPYL4, ZIC1, CHGB, LIMS1, KCTD14, FBLL1, ANP32A, CEP41, ARPC3, SEPTIN5, LRATD2, MYH14, GTSE1, ZCCHC12, CHD5, CLCN6, MPP3, YIPF2, SSTR2, SREBF2, NKX3-2, SHROOM3, YBX1, SARAF, CDHR1, MIIP, ATP6V0A1, MYL12A, ACOT7, BCORL1, BRIP1, SLC8A3, PHYHIP, EZR, SLC35D2, SYT6, NEK6, COL5A3, LEAP2, KAT6A, CLSTN3, COLGALT2, RIN2, SEPTIN2, HSPA4L, TTLL12, XPC, TNPO2, STX17, PLD1, ALPL, PYCR1, KIF18A, RAB13, XBP1, CDK5RAP2, PSRC1, LRRN4, ITGA1, CFAP61, ENTPD3, ZNF724, TMEM184A, STARD10, ZNF697, PLEKHH2, KPNA2, KCNIP1, DOCK9, ZNF107, KCTD15, KIF11, RUSC1, NEURL1, MMP2, ZNF787, CCN1, STX5, NID1, INSYN2A, SRP68, JPT2, CCNB2, CFAP92, SULT1C4, RDH10, UCHL1, RBPMS, TGFBR3L, PRSS12, ARHGAP33, MBOAT1, SYTL2, STRA6, RCOR1, TXN2, LCMT1, SFPQ, ABCF2, CDR2, ARF1, GPR61, HSDL2, IGFBP5, PLAGL1, LMNB1, IGLON5, TTPAL, SCHIP1, SCAMP5, UTP20, AKR1B1, DIPK2A, KANK1, C8orf33, FGF13, SPART, FAHD2A, EIF2B4, CD274, AK3, ELAVL3, AK5, C12orf57, RAD51, ACAA2, USP53, FAM171A1, ZNF280C, PSD2, TNFRSF10D, CAMKK1, COL9A2, AQR, AR, RPS27L, MSRB2, NHSL2, PALS1, CACNB3, ZNF655, SEPTIN10, CAMK2D, ZNRF1, SH3BP2, NUSAP1, HIP1R, NCS1, EDNRB, EIF1B, CACNA2D2, NPFFR2, CD109, PTK2, POLH, AMPH, KIRREL1, NTPCR, AHCYL1, PLPPR4, PRKRIP1, L3HYPDH, TPM1, ST6GAL2, CD8A, KCNS2, AXL, SDCBP, CACNA1E, CLIP3, SPATA6, MAT2B, TPX2, CNN1, STK26, SLC44A3, LARP4, EIF1AY, RUNDC3A, TRIM9, FRYL, CNTNAP2, HSPB8, ERI2, TFPI2, ARHGEF7, FRS3, CDK2AP2, MCAM, SMTNL2, SCD, PPFIA3, RIC1, NPL, COXFA4L2, LCN12, ATP13A2, CFAP57, SDC4, PLAT, ARHGAP42, TLCD3B, HSD17B1, HYOU1, ZNF16, EDARADD, BAZ1A, PRR3, ARHGEF10, SSR2, INVS, MTHFD2, STK17A, GRID1, ATCAY, PGM1, WBP2, STPG1, CTSV, CIZ1, SND1, BRCA1, TEX9, FEZ2, RALGPS1, CADM4, RHPN2, GLT1D1, TM7SF3, JUNB, RXRB, PAPPA, RRM2, SCIN, MEST, DHCR7, PON2, AFF1, CPT1C, RBMS2, GLIPR2, PTPN14, EIF4EBP2, CNIH3, RGS9, ANKRD6, NFIL3, COL14A1, CLEC2A, LUZP1, TMEM47, CBFA2T3, ACAT2, FKBP10, RAP1B, TMEM8B, NYAP1, REXO4, PIP5K1A, MSTO1, TOR1B, CADPS, SELPLG, JADE2, SGO2, LRGUK, CHEK1, BASP1, CDC42EP3, RPS6KA3, CDCA7, STOX2, F12, IFI16, IGSF3, KCNA2, AP2B1, KIF20A, CSRNP2, WDR74, MACROH2A2, TMEM143, ANKRD40, IGFBP4, KCNJ2, KIF1A, PDZD4, SLC7A1, GINS1, NEDD1, AURKA, PORCN, LRRC59, EML4, C6orf118, SIM2, RPL30, FABP7, SYNM, RPS29, ITGA5, MC4R, PHACTR1, PCDHA2, LYSMD1, TSPAN12, SMARCB1, HCN4, NMUR2, PLEKHM3, RALGPS2, HCN3, CARS1, SERPINE1, CACNA1A, ALKBH7, AARS1, ANKHD1, CELF4, RPL18A, LTBP1, CUL4A, C1orf174, LPIN2, ACTN1, PJA1, PGD, GABBR1, TRIM59, TEAD1, ZNF589, FER1L5, FBXO25, MYO5C, ASIC4, BRCA2, SLC7A14, DDIT3, CHEK2, CNRIP1, VIM, MRPL54, FGF12, ADAM11, RPN1, FTSJ1, ZNF559, STK3, RRM2B, AAMDC, H2AC6, IGFN1, CACNA1B, PAX2, LARP6, DDB2, FAM111B, CRYZ, FAM20C, SLC7A3, CAVIN1, TXNDC11, ARHGAP29, CCNB1, SMAD6, UBALD2, PRDX6, BRPF3, WNT7A, DERL3, BNIP3L, TDG, TNMD, NALF2, EIF1, TMEM198, ITPR1, RIOK1, MMAB, TRIM67, TMEM86A, NABP2, IFT57, DUSP12, CCDC88B, EMILIN2, ITGAV, JHY, SSX2IP, AAAS, ABL2, H2AC21, WDR11, DTX1, PA2G4, ARHGEF9, CEP152, WDR59, AP1G2, RPS20, VPS26B, DNAAF10, STX1A, ZEB2, ROCK1, SEPTIN4, PINK1, ERP29, LMO4, LRTM2, ZNF469, RBBP7, EPCIP, AHSA1, ATP6V0E1, ARNT2, NPM2, FOXO3, NWD2, ABCA1, GNS, FOXO6, PNPLA1, MSMO1, SHC1, KIF26B, COL4A5, PLK1, FST, SLC3A2, ECSIT, COX7C, DGUOK, XRCC2, OXCT1, CAV1, JAG1, MID1, RBM25, PCK2, MARS1, DNAAF4, TCEAL3, MAPK8IP1, TNFRSF10B, TTLL11, ANP32E, DENND5B, SYT3, ADGRL1, SPTLC1, SNAP25, XPOT, AJUBA, MUC19, EIF2S2, HS3ST1, LRRC3B, WLS, KDM5A, USP28, GPX3, TSPYL2, ZBTB22, SLC16A1, SFRP2, FBXO22, NRL, CSRNP1, ITGB8, ZNF587B, JAG2, CDK5R2, TUNAR, EFR3B, CS, TSC22D3, KLHL35, CKS1B, ZFPL1, NAMPT, KLHDC7B, SMARCC1, ABCG1, CTNND2, KAT6B, FZD6, SPOCK2, SFRP5, NDE1, FANCA, UBE2L6, WDR82, SPATA18, CYB5R4, EGFL6, UBXN1, RASL11B, TNFRSF19, LANCL2, COA7, EPS15, JAKMIP3, CA12, SCN7A, CORO1C, TOR1AIP2, TMEM163, KIDINS220, CDKN2D, MRPL4, SEPTIN3, SGMS2, MAPRE2, FAT1, RTKN2, PRR14L, ADGRE5, ERO1B, OSBPL3, TMEM222, TARS1, SPC25, TRIM27, PIP5KL1, SNAP91, CYB5A, ABCC8, CAMK2G, PIGF, SMS, SPAG5, CERS6, C21orf58, SF3B4, FOSL2, MYO1E, ZWINT, MISFA, MSRB3, LGI1, SLC12A2, RBM47, SOCS3, CEP55, FADS3, GPBP1L1, RTP1, BAALC, ETV1, VCL, RAP2C, ATG13, SHANK3, SYVN1, ZNF587, PPP4R2, KCTD16, ELFN2, ST6GALNAC5, ATP8A2, YTHDF3, TCEAL5, C2CD2L, PRRT1, SCPEP1, UAP1, OLFM1, VEGFA, ULK4, MBNL2, NASP, DNAJC6, TK1, AHNAK, RASGRF1, RGS7, CCSAP, GABRR1, DDIT4, MAGED2, FOXO1, CEP83, EMC9, TOM1L1, PITPNM3, TENT5B, PARD3B, LPAR2, GNG12, SPINT1, COX19, SYT5, TBC1D24, RPLP0, C1orf226, GNAO1, FAM216A, ADAMTS16, REST, F2R, TMEM268, DSG2, MMP24, PPP1R11, ANAPC15, SAMD3, TFDP2, BRSK1, LITAF, ATP13A4, ENPP3, PSAT1, GNG11, PPP1R9B, NABP1, PDE2A, MYC, PAWR, MYO15A, AOPEP, MGME1, ZNF410, FDPS, BTG2, PNMA8A, CDIPT, CYP51A1, ADGRV1, REEP1, VAMP2, FOXJ2, RCAN1, STX1B, TFAP2A, CMTR2, GNPAT, TP53INP1, TSNARE1, ZNF106, DEPDC1, KBTBD3, TDRD12, GPR50, HNRNPM, CACUL1, ZGRF1, UNC13A, INTS15, OLFM2, RNF187, SMIM30, HM13, ADAMTS12, COL4A6, VGF, ALG8, TATDN2, SYT13, ACAD10, CDC45, HRAS, SMAP1, ABCB1, KLHL18, ABHD8, GRIN1, BCKDHB, NCOA7, SV2A, ARHGEF39, RPE65, DUSP7, GLIS3, IRAK2, HLA-B, PRKX, TSHZ1, B4GALNT1, HEATR5A, ZNF385C, MNT, LYPLA1, MAMDC2, SHH
Column: NIHMS1537448-supplement-SI_dataset_1.xlsx-COMBINATORIALvsCTRLs-FDR10-ensembl
Caption: conducted RNA-seq of 21-day NGN2-excitatory neurons with SNAP91 and TSNARE1 CRISPRa/i (Supplementary Fig. 3A–D, **Supplementary Dataset 1**)

Paper: PMC6778520 (part 20 of 22)
